Source: Rummagene, which extracts columns of genes from supplementary tables. Genes are given as human symbols even where the study used another organism, and not in the table's order.

Genes (29): ACTA2, ANTXR1, AXL, CAV1, CLDN11, COL11A1, CRISPLD2, EDIL3, ENO1, FBXO32, GAPDH, INHBA, ITGA8, MGP, MYLK, PI16, PLA2G2A, RASSF3, S100A10, SEMA3C, SERPINE1, SFRP2, SH3BGRL3, SLIT2, SMURF2, SYNPO2, TGFBI, TIMP1, VEPH1
Column: 5595172.f1.docx-0-2_Clusters
Caption: Is included as a separate file and includes the following figures and tables: Figure S1: representative dot plots illustrating the sequential gating strategy used to study the combined immunophenotypic profile of hASCs. The hASC population of interest was visualized on an FS vs. SS log two-parameter dot plot. (a) Single hASCs were included, and debris was excluded by gating around intact cells. The gated hASCs were then plotted on two-parameter dot plots, allowing for the simultaneous analysis of expression of two surface markers. (b) hASCs were identified that were positive for CD44 and CD90 (quadrant A++). (c) CD105 positive and CD45 negative (quadrant B-+). The final plot represents (d) CD44+/CD90+/CD105+/CD45– hASCs stained for CD36 and CD34. This figure is relevant to the Materials and Methods section. Also see Table S2. Figure S2: an example of the sequential gating strategy for the sorting of the hASCs. (a) SS vs. FS two-parameter dot plot was used to identify hASCs (region A) and exclude debris (region F). (b) SS area vs. SS width dot plot, gated on A, was used to exclude small clumps of cells, ensuring that only single cells (region B) are included in the downstream sorting region. (c) A PI vs. count histogram, gated on B, was used to select for viable cells (region C). Selection of the ASC population was further refined in the next two plots. First, a CD44 APC-Cy7/CD45 KO plot that was gated on viable cells was used. (d) Only cells positive for the CD44 and negative for CD45 were selected. The final selection for sorting was based on (e) positive staining of ASCs for CD44 and CD90, using a CD44 APC-Cy7 vs. CD90 PE-Cy5 plot. The logic behind the sequential gating strategy was to ensure that only single, viable, CD90+, CD44+, and CD45– cells were selected and sorted. This figure is relevant to the Materials and Methods section. Figure S3: t-SNE plot illustrating the batch effect observed during initial single-cell analysis using the Seurat package. The different colored dot clouds represent individual clusters of cells. During preliminary clustering, it was noticed that the cells were clustering according to their original identity, referring to the cell cultures from which they were originally isolated. This figure is relevant to the Materials and Methods section. Figure S4: heatmaps illustrating the top 20 DEGs for the first 12 CCs. The heatmaps show the top 20 DEGs (rows) identified for each cell (columns) in every CC. Yellow represents genes with positive scores (highly expressed genes) while purple represents negative scores (low level expressed genes). DEGs could be visualized (yellow and purple blocks) for up to 9 CCs. From 10 CCs onward, no distinct pattern could be distinguished. This indicates that CCs 1 to 9 could be used for downstream analysis. This figure is relevant to the Materials and Methods section. Figure S5: biweight midcorrelation (bicor) saturation plot illustrating the smoothed shared correlation strength versus CC [...]

Genes (30): ACTA2, ALDH1B1, AXL, CALD1, CAV1, CCN2, CLDN11, COL11A1, ENO1, FBXO32, GAPDH, IGFBP5, INHBA, LBH, MMP16, MYL12A, MYLK, PI16, PLA2G2A, RASSF3, S100A10, S100A4, SEMA3C, SERPINE1, SH3BGRL3, SLIT2, SMURF2, SYNPO2, TAGLN, TIMP1
Column: 5595172.f1.docx-0-3_Clusters

Genes (30): ACTA2, ALDH1B1, ANTXR1, AXL, CALD1, CAV1, CCN2, CLDN11, COL11A1, FBXO32, GCNT4, IGFBP5, INHBA, MMP16, MYL12A, MYLK, PLA2G2A, RASSF3, S100A10, S100A4, SFRP2, SH3BGRL3, SLIT2, SMURF2, SOX4, SYNPO2, TAGLN, TGFBI, TIMP1, TPM2
Column: 5595172.f1.docx-0-4_Clusters

Genes (36): ABI3BP, ACTA2, ADAMTS5, ALDH1B1, ANTXR1, AXL, CALD1, CAV1, CCN2, CLDN11, COL11A1, CTSK, DCN, EHD2, FBXO32, IGFBP5, INHBA, MMP16, MYL12A, MYLK, RASSF3, S100A10, S100A4, SEMA3C, SFRP2, SH3BGRL3, SLIT2, SOX4, SULF1, SYNPO2, TAGLN, TGFBI, TGFBR3, TIMP1, TPM2, VEPH1
Column: 5595172.f1.docx-0-5_Clusters

Paper: PMC8102097
